Paper: PMC12399205
Source: Rummagene, which extracts columns of genes from supplementary tables. Genes are given as human symbols even where the study used another organism, and not in the table's order.

Column: mmc1.pdf-0-Unnamed_0
Genes (10): PCSK9, NR1H4, CYP7A1, ABCB4, MYLIP, CYP27A1, NR0B2, LDLR, SENP1, ABCB11
